Gene lists read by software from the paper's tables and supplementary files (Rummagene). Names were converted to human gene symbols, whatever the organism studied; row order is not kept.

Genes (7): GPANK1, LIPN, CYP4F22, C6orf47, BAG6, TGM1, ABCA12
Column: DataSheet2.xlsx-Blind_Log-Lung; DataSheet2.xlsx-Full_Log-Lung

Paper: PMC13583669
